Paper: PMC13560448
Gene lists read by software from the paper's tables and supplementary files (Rummagene). Names were converted to human gene symbols, whatever the organism studied; row order is not kept.

Column: 12943_2026_2737_MOESM1_ESM.csv--Group
Genes (1862): A1BG A2M AARS1 ABCE1 ABCF1 ABHD11 ABHD14B ABI1 ACAA2 ACACA ACADM ACADS ACADVL ACAN ACAT1 ACIN1 ACLY ACO1 ACO2 ACOT1 ACOT2 ACOT7 ACP1 ACP2 ACSL4 ACSL5 ACSS1 ACTA1 ACTA2 ACTB ACTBL2 ACTC1 ACTG1 ACTG2 ACTN1 ACTN2 ACTN3 ACTN4 ACTR1A ACTR1B ACTR2 ACTR3 ACTR3B ACTR3C ADD1 ADD3 ADH1A ADH1B ADH1C ADH5 ADPRS ADSL ADSS2 AEBP1 AFDN AFG2B AGL AGR2 AGR3 AGRN AGT AHCY AHNAK AHNAK2 AHSG AIFM1 AK1 AK2 AK3 AKAP12 AKAP9 AKR1A1 AKR1B1 AKR1B10 AKR1B15 AKR1C1 AKR1C2 AKR1C3 AKR7A2 AKR7A3 AKR7L ALAD ALB ALDH16A1 ALDH18A1 ALDH1A1 ALDH1B1 ALDH1L1 ALDH2 ALDH3A1 ALDH3A2 ALDH4A1 ALDH6A1 ALDH7A1 ALDH9A1 ALDOA ALDOB ALDOC ALG5 ALOX15 ALOX5 ALOX5AP ALPK3 ALYREF AMBP ANK1 ANK3 ANP32A ANP32B ANPEP ANXA1 ANXA10 ANXA11 ANXA2 ANXA3 ANXA4 ANXA5 ANXA6 ANXA7 AOC3 AP1B1 AP1G1 AP2A1 AP2A2 AP2B1 AP2M1 AP3B1 APCS APEH APEX1 API5 APMAP APOA1 APOA2 APOA4 APOB APOC3 APOD APOE APOH APOL2 APOM APRT ARCN1 ARF1 ARF3 ARF4 ARF5 ARFGAP2 ARFIP1 ARHGAP1 ARHGAP45 ARHGDIA ARHGDIB ARHGEF1 ARHGEF2 ARL8A ARL8B ARPC1B ARPC2 ARPC3 ARPC4 ARPC5 ARPC5L ASAH1 ASCC2 ASL ASPN ATIC ATP1A1 ATP1A2 ATP1A3 ATP1A4 ATP1B1 ATP2A1 ATP2A2 ATP2A3 ATP2B1 ATP2B3 ATP2B4 ATP4A ATP5F1A ATP5F1B ATP5F1C ATP5F1D ATP5ME ATP5MF ATP5PD ATP5PF ATP5PO ATP6AP2 ATP6V1A ATP6V1B2 ATP6V1C1 ATXN2L AZGP1 B2M BANF1 BAX BCAM BCAP31 BCLAF1 BGN BLK BLMH BLVRA BLVRB BSG BUB1B C1QB C1QC C1R C1S C2 C3 C4A C4B C4BPA C5 C6 C7 C8B C8G C9 CA1 CA2 CAD CALD1 CALHM5 CALM1 CALM2 CALM3 CALML3 CALML5 CALR CALU CAND1 CANX CAP1 CAPG CAPN1 CAPN2 CAPNS1 CAPZA1 CAPZA2 CAPZB CARS1 CASK CASP14 CAT CAV1 CAVIN1 CBR1 CBR3 CBX1 CBX3 CCAR1 CCAR2 CCDC6 CCT2 CCT3 CCT4 CCT5 CCT6A CCT6B CCT7 CCT8 CD44 CD59 CD99 CDC37 CDC42 CDC42BPB CDC5L CDH1 CDHR2 CDK5RAP3 CEACAM8 CES1 CFB CFH CFHR1 CFL1 CFL2 CHCHD3 CHD4 CHGA CHMP4B CHP1 CIAPIN1 CIRBP CISD2 CKAP4 CKAP5 CKB CKMT1A CLIC1 CLIC4 CLINT1 CLTA CLTB CLTC CLTCL1 CLU CMBL CMPK1 CNDP2 CNN1 CNN2 CNN3 CNOT1 CNOT12 CNP CNPY2 COL12A1 COL14A1 COL15A1 COL18A1 COL1A1 COL1A2 COL3A1 COL4A2 COL5A1 COL5A2 COL5A3 COL6A1 COL6A2 COL6A3 COLGALT1 COPA COPB1 COPB2 COPE COPG1 COPG2 COQ6 CORO1A CORO1B CORO1C CORO7 COTL1 COX4I1 COX5A COX6B1 COX7A2 COXFA4 CP CPA2 CPA3 CPN2 CPNE1 CPNE2 CPNE3 CPNE4 CPNE5 CPNE6 CPNE7 CPNE8 CPNE9 CPS1 CPSF6 CPT2 CRMP1 CRTAC1 CRYL1 CRYZ CS CSDE1 CSE1L CSK CSNK2A1 CSNK2A3 CSPG4 CSRP1 CSTA CSTB CSTF1 CSTF3 CTNNA1 CTNNA2 CTNNB1 CTNND1 CTSB CTSD CTSG CTSL CTTN CUTA CXADR CYB5R1 CYB5R3 CYBRD1 CYC1 CYCS CYFIP1 CYFIP2 CYRIB DAD1 DARS1 DAZAP1 DBNL DBR1 DCD DCN DCTN1 DCTN2 DCXR DDAH2 DDB1 DDI2 DDOST DDRGK1 DDX1 DDX17 DDX21 DDX23 DDX39A DDX39B DDX3X DDX3Y DDX4 DDX46 DDX5 DECR1 DEFA1 DEFA3 DEK DERL1 DES DHX15 DHX30 DHX57 DHX9 DIABLO DIRAS2 DIS3 DLAT DLD DLST DMBT1 DNAJB1 DNAJB11 DNAJC13 DNM1 DNM2 DNM3 DNPEP DOCK7 DPP3 DPP4 DPP7 DPT DPYS DPYSL2 DPYSL3 DPYSL4 DRG1 DSC1 DSC2 DSG1 DSG2 DSP DST DSTN DYNC1H1 DYNC1I2 DYNC1LI2 DYNLL2 DYNLRB1 DYNLRB2 ECH1 ECHS1 ECI1 ECM1 ECPAS EEA1 EEF1A1 EEF1A2 EEF1B2 EEF1D EEF1G EEF2 EFEMP1 EFHD2 EFTUD2 EHD1 EHD2 EHD3 EHD4 EIF1 EIF1B EIF2A EIF2S1 EIF2S2 EIF2S3 EIF2S3B EIF3A EIF3B EIF3C EIF3CL EIF3E EIF3F EIF3G EIF3H EIF3I EIF3K EIF3L EIF4A1 EIF4A2 EIF4A3 EIF4B EIF4G1 EIF4G2 EIF4H EIF5 EIF5A EIF5A2 EIF5AL1 EIF6 ELAVL1 ELMOD2 ELN EMD EMILIN1 EML4 ENO1 ENO2 ENO3 ENPEP ENPP2 ENTPD8 EPB41L1 EPB41L2 EPHA4 EPHX1 EPPK1 EPRS1 EPS8 EPX ERAP1 ERC1 ERGIC1 ERH ERLIN1 ERLIN2 ERO1A ERP29 ERP44 ESYT1 ETF1 ETFA ETFB EVPL EWSR1 EXTL2 EZR F11R F13A1 F2 F5 FABP1 FABP5 FAM120A FAM135A FAM171A1 FAM3C FARSA FARSB FASN FAU FBL FBLL1 FBLN1 FBLN5 FBN1 FBN2 FBP1 FBXL8 FCGBP FEN1 FERMT1 FERMT2 FERMT3 FGA FGB FGG FH FHL1 FKBP2 FKBP3 FLG2 FLNA FLNB FLNC FLOT1 FMNL1 FMNL2 FN1 FSCN1 FTH1 FTL FUBP1 FUBP3 FUCA1 FUS FXR1 G3BP1 G6PD GAK GALE GALK1 GALM GANAB GAPDH GAPDHS GARS1 GART GATD3 GC GCN1 GDI1 GDI2 GET3 GFAP GFPT1 GFUS GGCT GLG1 GLIPR2 GLO1 GLOD4 GLUD1 GLUD2 GMDS GMPPA GMPS GNA11 GNA13 GNA14 GNAI1 GNAI2 GNAI3 GNAL GNAO1 GNAQ GNAS GNAT1 GNAT2 GNAT3 GNB1 GNB2 GNB4 GNG12 GOLGA2 GOLGA3 GOLM1 GOT1 GOT2 GPD2 GPI GPLD1 GPX2 GPX3 GRB2 GSN GSR GSS GSTK1 GSTM2 GSTM3 GSTO1 GSTP1 GTF2I GTF3C4 H1-0 H1-1 H1-10 H1-2 H1-3 H1-4 H1-5 H1-6 H2AC1 H2AC11 H2AC12 H2AC14 H2AC18 H2AC20 H2AC21 H2AC25 H2AC4 H2AC6 H2AC7 H2AJ H2AX H2AZ1 H2AZ2 H2BC1 H2BC11 H2BC12 H2BC13 H2BC14 H2BC15 H2BC17 H2BC18 H2BC21 H2BC26 H2BC3 H2BC4 H2BC5 H2BC9 H3-3A H3-4 H3-5 H3C1 H3C15 H4C1 HACD3 HACL2 HADH HADHA HADHB HARS1 HBA1 HBB HBD HBE1 HBG1 HBG2 HCFC1 HCLS1 HDGF HDLBP HECTD3 HEXB HFE HIBADH HINT1 HINT2 HK1 HK2 HK3 HLA-A HLA-B HLA-C HLA-DPB1 HLA-DRA HLA-DRB1 HLA-E HLA-G HMGA1 HMGB1 HMGB2 HMGN2 HMGN3 HMGN4 HNRNPA0 HNRNPA1 HNRNPA1L2 HNRNPA2B1 HNRNPA3 HNRNPAB HNRNPC HNRNPCL1 HNRNPCL2 HNRNPCL3 HNRNPCL4 HNRNPD HNRNPDL HNRNPF HNRNPH1 HNRNPH2 HNRNPH3 HNRNPK HNRNPL HNRNPM HNRNPR HNRNPU HNRNPUL1 HNRNPUL2 HP HP1BP3 HPR HPRT1 HPX HRG HRNR HSD17B10 HSD17B4 HSP90AA1 HSP90AB1 HSP90B1 HSPA13 HSPA1A HSPA1B HSPA1L HSPA2 HSPA4 HSPA4L HSPA5 HSPA6 HSPA8 HSPA9 HSPB1 HSPD1 HSPE1 HSPG2 HSPH1 HUWE1 HYOU1 IARS1 IARS2 IDH1 IDH2 IFI16 IGF2R IGLL1 IGLL5 IKBKG IL4I1 ILF2 ILF3 ILK IMMT IMPDH2 INA IPO5 IPO7 IQGAP1 IQGAP2 ITGA1 ITGA3 ITGA5 ITGA6 ITGAM ITGB1 ITGB4 ITIH1 ITIH2 ITIH3 ITIH4 IVD JCHAIN JPT2 JUP KANK2 KARS1 KCTD12 KCTD8 KHDRBS1 KHSRP KIAA1217 KIF5A KIF5B KIF5C KLK1 KLK11 KLKB1 KNG1 KPNB1 KRT1 KRT10 KRT12 KRT13 KRT14 KRT15 KRT16 KRT17 KRT18 KRT19 KRT2 KRT20 KRT222 KRT23 KRT24 KRT25 KRT26 KRT27 KRT28 KRT3 KRT31 KRT32 KRT33B KRT35 KRT36 KRT37 KRT38 KRT4 KRT5 KRT6A KRT6B KRT6C KRT7 KRT71 KRT72 KRT73 KRT74 KRT75 KRT76 KRT77 KRT78 KRT79 KRT8 KRT81 KRT82 KRT83 KRT84 KRT85 KRT86 KRT9 KTN1 LAMA2 LAMA3 LAMA4 LAMA5 LAMB1 LAMB2 LAMB3 LAMC1 LAMP1 LAMP2 LAMTOR2 LANCL1 LAP3 LARP1 LARS1 LASP1 LBR LCN1 LCP1 LDHA LDHAL6A LDHB LDHC LEMD2 LETM1 LGALS1 LGALS3 LGALS3BP LGALS4 LGALS7 LGALS9 LGALS9B LGALS9C LIMA1 LMAN1 LMAN2 LMNA LMNB1 LMNB2 LOC102723407 LOC102724023 LOC102724334 LONP1 LPCAT2 LPP LRG1 LRP1 LRPPRC LRRC47 LRRC59 LSM2 LSM3 LTA4H LTBP4 LTF LUM LYPLA1 LYZ MACF1 MACROH2A1 MACROH2A2 MAGOH MAGOHB MAN2A1 MAN2B1 MANF MAOA MAOB MAP1S MAP4 MAPK1 MAPK10 MAPK11 MAPK12 MAPK13 MAPK14 MAPK3 MAPK8 MAPK9 MAPRE1 MARCKS MARCKSL1 MAT2A MATR3 MCAM MCM2 MCM3 MCM6 MCM7 MDH1 MDH2 ME2 MECP2 MFAP4 MGAT1 MGST2 MIA3 MIF MKRN2 MLEC MMP9 MMS19 MMUT MOB1A MOB1B MOGS MPO MRC1 MRPL19 MRPL37 MRPS9 MSH2 MSL1 MSN MT-CO2 MTA2 MTCH2 MTDH MTHFD1 MUC2 MUC5AC MVP MYADM MYBBP1A MYDGF MYH10 MYH11 MYH14 MYH9 MYL1 MYL12A MYL12B MYL3 MYL6 MYL6B MYL9 MYLK MYO18A MYO1C MYO1D MYO6 MYOF MZB1 NACA NACA2 NAGK NAGLU NANS NAP1L1 NAPA NARS1 NCAM1 NCF1 NCF2 NCKAP1 NCOA5 NDRG1 NDUFA13 NDUFB10 NDUFB4 NDUFS1 NDUFS2 NDUFS3 NDUFV2 NECTIN2 NEDD8 NEFH NEFL NEFM NES NFKB2 NHERF1 NIBAN2 NID1 NID2 NIN NLN NME1 NME2 NME3 NNT NOL11 NOLC1 NOMO1 NOMO2 NOMO3 NONO NOP56 NOP58 NPEPPS NPM1 NRP1 NSF NSFL1C NSUN2 NT5C3B NT5E NTPCR NUCB1 NUCB2 NUCKS1 NUCLEOLIN NUDC NUMA1 NUMB NUP133 NUP155 NUP160 NUP93 NXF1 OCLN OGDH OGDHL OGN OLA1 OLFM4 OPA1 ORM1 ORM2 OTUB1 OXSR1 P4HB PA2G4 PABPC1 PABPC1L PABPC1L2A PABPC3 PABPC4 PABPN1 PACSIN2 PAFAH1B2 PAFAH1B3 PAICS PAK1 PALLD PALM2AKAP2 PARK7 PARP1 PARP10 PARP14 PARVA PAXX PCBP1 PCBP2 PCBP3 PCCA PCK2 PCMT1 PCOLCE PCYOX1 PCYT1A PCYT1B PDCD10 PDCD4 PDCD5 PDCD6 PDCD6IP PDHA1 PDHB PDIA2 PDIA3 PDIA4 PDIA5 PDIA6 PDLIM1 PDLIM3 PDLIM7 PDXDC1 PEBP1 PFKL PFKM PFKP PFN1 PGAM1 PGAM2 PGAM4 PGD PGK1 PGK2 PGLS PGM1 PGM2 PGRMC1 PGRMC2 PHB1 PHB2 PHGDH PI16 PICALM PIGR PIP PKLR PKM PKN2 PKP1 PKP2 PLAA PLCB3 PLD3 PLEC PLG PLIN3 PLS1 PLS3 PLXNB2 PML PMM2 PNP POF1B POLR2B PON2 POR POSTN POTEE POTEF POTEI POTEJ PPA1 PPIA PPIAL4A PPIAL4C PPIAL4D PPIAL4E PPIAL4F PPIAL4H PPIB PPIC PPIE PPL PPM1H PPP1CA PPP1CB PPP1CC PPP1R12A PPP1R7 PPP2CA PPP2CB PPP2R1A PPP2R1B PPP3CA PPP3CB PRCP PRDX1 PRDX2 PRDX3 PRDX4 PRDX5 PRDX6 PREB PREP PREX1 PRG2 PRG3 PRKACA PRKACB PRKCSH PRKDC PRMT1 PRMT5 PROS1 PRPF19 PRPF8 PRPH PRPSAP2 PRR12 PRSS1 PRSS2 PRSS3 PRSS57 PSIP1 PSMA1 PSMA2 PSMA3 PSMA4 PSMA5 PSMA6 PSMA7 PSMA8 PSMB1 PSMB10 PSMB2 PSMB3 PSMB4 PSMB6 PSMB8 PSMB9 PSMC1 PSMC2 PSMC3 PSMC4 PSMC5 PSMC6 PSMD1 PSMD11 PSMD12 PSMD13 PSMD14 PSMD2 PSMD3 PSMD5 PSMD8 PSME1 PSME2 PSPC1 PTBP1 PTBP3 PTGDS PTGR1 PTMA PTMS PTPA PTPN6 PTPRC PTPRF PUF60 PURA PYCARD PYGB PYGL PYGM PYM1 PZP QARS1 QDPR QSOX1 RAB10 RAB11A RAB11B RAB13 RAB14 RAB15 RAB18 RAB1A RAB1B RAB21 RAB25 RAB27A RAB27B RAB2A RAB2B RAB35 RAB39A RAB3A RAB3B RAB3C RAB3D RAB5A RAB5B RAB5C RAB6A RAB6B RAB6D RAB7A RAB8A RAB8B RAB9A RAC1 RAC2 RAC3 RACK1 RAD23B RALY RALYL RAN RANBP1 RANBP2 RANGAP1 RAP1A RAP1B RAP2A RAP2B RAP2C RARRES2 RARS1 RASIP1 RBBP4 RBBP7 RBM14 RBM39 RBMX RBMXL1 RBMXL2 RBMXL3 RCC1 RCN1 RDX RECQL REG1A RELA RHOA RNASE2 RNASE3 RNF213 RNH1 RNPEP ROCK1 ROCK2 RPA1 RPL10 RPL10A RPL10L RPL11 RPL12 RPL13 RPL13A RPL14 RPL15 RPL17 RPL18 RPL18A RPL19 RPL21 RPL22 RPL23 RPL23A RPL24 RPL26 RPL26L1 RPL27 RPL27A RPL28 RPL29 RPL3 RPL30 RPL31 RPL32 RPL34 RPL35 RPL35A RPL36 RPL36A RPL36AL RPL37A RPL38 RPL4 RPL5 RPL6 RPL7 RPL7A RPL8 RPL9 RPLP0 RPLP1 RPLP2 RPN1 RPN2 RPS10 RPS11 RPS12 RPS13 RPS14 RPS15A RPS16 RPS17 RPS18 RPS19 RPS2 RPS20 RPS21 RPS23 RPS24 RPS25 RPS26 RPS27 RPS27A RPS27L RPS28 RPS3 RPS3A RPS4X RPS4Y1 RPS4Y2 RPS5 RPS6 RPS6KA3 RPS7 RPS8 RPS9 RPSA RRAS RRAS2 RRBP1 RRM1 RSU1 RTCB RTN4 RUVBL1 RUVBL2 S100A11 S100A13 S100A16 S100A4 S100A6 S100A7 S100A7A S100A8 S100A9 S100P SAMHD1 SAR1A SAR1B SARNP SART3 SBNO1 SCAMP3 SCARB2 SCCPDH SCRIB SDHA SDHB SEC11A SEC13 SEC22B SEC23A SEC23B SEC24A SEC24C SEC31A SEC61A1 SEC61A2 SEC63 SELENBP1 SEPTIN10 SEPTIN11 SEPTIN2 SEPTIN4 SEPTIN6 SEPTIN7 SEPTIN8 SEPTIN9 SERBP1 SERPINA1 SERPINA3 SERPINA4 SERPINA5 SERPINA6 SERPINA7 SERPINB1 SERPINB10 SERPINB6 SERPINB8 SERPINB9 SERPINC1 SERPINF1 SERPINF2 SERPING1 SERPINH1 SERPINI2 SET SETSIP SF1 SF3A1 SF3B1 SF3B2 SF3B3 SFN SFPQ SFXN1 SGTA SH3BGRL SH3BGRL3 SH3KBP1 SHMT1 SHMT2 SIX5 SKIC2 SLC12A2 SLC25A11 SLC25A12 SLC25A13 SLC25A24 SLC25A3 SLC25A31 SLC25A4 SLC25A5 SLC25A6 SLC26A3 SLC39A7 SLC4A1 SLIRP SLK SLMAP SMARCA2 SMARCA4 SMC1A SMC3 SMYD5 SND1 SNRNP200 SNRNP70 SNRPA SNRPA1 SNRPD1 SNRPD2 SNRPD3 SNRPE SNRPG SNU13 SNX1 SNX12 SNX2 SNX27 SNX3 SOD1 SOD2 SOD3 SORBS1 SORBS2 SP100 SPCS3 SPTA1 SPTAN1 SPTB SPTBN1 SPTBN2 SQOR SRI SRP54 SRPRB SRRM2 SRRT SRSF1 SRSF10 SRSF12 SRSF2 SRSF3 SRSF4 SRSF5 SRSF6 SRSF7 SRSF8 SRSF9 SSB SSBP1 SSR1 SSR4 SSRP1 ST13 STARD10 STAT1 STIP1 STOM STOML2 STT3A STT3B STX12 STX7 STXBP2 SUB1 SUCLG2 SUGT1 SUMO2 SUMO3 SUMO4 SUN2 SUPT16H SUPT6H SVIL SWAP70 SYNCRIP SYNE1 SYNE2 SYNGR2 SYNJ2BP SYNM SYNPO2 SYPL1 TAF15 TAGLN TAGLN2 TAGLN3 TALDO1 TAP1 TARDBP TARS1 TBC1D17 TBCA TBCD TCP1 TES TF TFAM TGFBI TGM1 TGM2 TGM4 THBS1 THRAP3 THUMPD1 THY1 TIAL1 TIMM44 TINAGL1 TJP1 TKT TLN1 TLN2 TM9SF4 TMED10 TMED2 TMED4 TMED9 TMEM109 TMEM167A TMEM33 TMEM43 TMOD3 TMPO TMPRSS13 TMSB10 TMSB4X TMT1A TMX1 TNC TNNC2 TNPO1 TNS1 TNS2 TNS3 TNXB TOLLIP TOP1 TOP2B TOR1AIP1 TPD52 TPD52L2 TPI1 TPM1 TPM2 TPM3 TPM4 TPP1 TPP2 TPR TPSAB1 TPSB2 TRA2A TRA2B TRAP1 TRAPPC4 TRIM25 TRIM28 TRIM4 TRIR TSN TTLL12 TTR TUBA1A TUBA1B TUBA1C TUBA3C TUBA3D TUBA3E TUBA4A TUBA4B TUBA8 TUBAL3 TUBB TUBB1 TUBB2A TUBB2B TUBB3 TUBB4A TUBB4B TUBB6 TUBB8 TUBB8B TUBGCP2 TUFM TWF1 TXN TXNDC12 TXNDC5 TXNL1 TYMP U2AF2 UBA1 UBA3 UBA52 UBB UBC UBE2A UBE2M UBE2N UBE2NL UBE2V1 UBE2V2 UBR4 UBTF UBXN7 UFL1 UFM1 UGDH UGGT1 UNC119B UNC45A UPF1 UQCRC1 UQCRC2 UQCRFS1 USO1 USP14 USP15 USP5 USP7 USP9X UTRN UTS2 VAMP2 VAMP3 VARS1 VASP VAT1 VBP1 VCAM1 VCAN VCL VCP VDAC1 VDAC2 VDAC3 VIL1 VIM VPS26A VPS35 VPS45 VTN VWA1 VWF WARS1 WDR1 WDR4 WFS1 XPO1 XRCC5 XRCC6 XRN2 YARS1 YBX1 YBX2 YBX3 YKT6 YTHDF3 YWHAB YWHAE YWHAG YWHAH YWHAQ YWHAZ ZC3HAV1 ZYX

Column: 12943_2026_2737_MOESM4_ESM.docx-1-CD20
Genes (8): CAMP CD4 CD8A CEACAM8 FOXP3 HLA-DRA MPO STAT1
